Gene lists read by software from the paper's tables and supplementary files (Rummagene). Names were converted to human gene symbols, whatever the organism studied; row order is not kept.

Genes (9): COL18A1 COL1A1 COL26A1 PIAS3 PSMA3 PSMD14 PSMG4 RNF14 UBE2B
Column: fphar-08-00310.nxml--Associated_gene_name
Caption: in five collagen genes, three ubiquitin ligase genes, and four ubiquitin-associated proteasome/peptidase genes (Table **5**)  Identification of CUP-associated gene mutations/variations from maternal blood specimens from sPTLCOL23A1COL4A2COL18A1COL22A1COL28A1UBE2F-SCLYUBR5UBA7USP31USPL1PSMG2PSMA4

Genes (28): CERT1 COL17A1 PRSS33 PRSS54 PSMB8 PSMC3 UBAC2 UBAP1 UBAP2 UBE2A UBE2D3 UBE2E3 UBE2I UBE2L6 UBE2Q2 UBE2V1 UBE2Z UBL3 UBR5 UBR7 USP16 USP18 USP20 USP24 USP27X USP5 USP50 UXT
Column: fphar-08-00310.nxml--Gene_symbol

Genes (7): COL26A1 PIAS3 PSMA3 PSMD14 PSMG4 RNF14 UBE2B
Column: fphar-08-00310.nxml--Unnamed_1

Genes (11): COL18A1 COL22A1 COL23A1 COL28A1 COL4A2 PSMA4 PSMG2 UBA7 UBR5 USP31 USPL1
Column: fphar-08-00310.nxml--Gene

Paper: PMC5455099
